Gene lists read by software from the paper's tables and supplementary files (Rummagene). Names were converted to human gene symbols, whatever the organism studied; row order is not kept.

Genes (26): DNAJA1, DNAJA2, DNAJA3, DNAJA4, DNAJB1, DNAJB11, DNAJB12, DNAJB14, DNAJB2, DNAJB4, DNAJB5, DNAJB6, DNAJB7, DNAJB8, DNAJB9, DNAJC1, DNAJC10, DNAJC2, DNAJC3, DNAJC4, DNAJC5, DNAJC5B, DNAJC5G, DNAJC7, DNAJC8, DNAJC9
Column: pnas.2218217120.sapp.pdf-0-H_Sapiens_name

Genes (16): DNAJC11, DNAJC12, DNAJC13, DNAJC14, DNAJC15, DNAJC16, DNAJC17, DNAJC18, DNAJC21, DNAJC22, DNAJC24, DNAJC25, DNAJC25-GNG10, DNAJC27, DNAJC28, DNAJC30
Column: pnas.2218217120.sapp.pdf-1-Unnamed_1

Genes (9): DNAJA1, DNAJA2, DNAJA3, DNAJA4, DNAJB1, DNAJB11, DNAJB13, DNAJB4, DNAJB5
Column: pnas.2218217120.sapp.pdf-2-H_Sapiens

Genes (44): DNAJA1, DNAJA2, DNAJA3, DNAJA4, DNAJB1, DNAJB11, DNAJB12, DNAJB13, DNAJB14, DNAJB2, DNAJB4, DNAJB5, DNAJB6, DNAJB7, DNAJB9, DNAJC1, DNAJC10, DNAJC11, DNAJC12, DNAJC13, DNAJC14, DNAJC15, DNAJC16, DNAJC17, DNAJC18, DNAJC19, DNAJC2, DNAJC21, DNAJC22, DNAJC24, DNAJC27, DNAJC28, DNAJC3, DNAJC30, DNAJC4, DNAJC5, DNAJC5B, DNAJC5G, DNAJC6, DNAJC7, DNAJC8, DNAJC9, GNG10, SEC63
Column: pnas.2218217120.sapp.pdf-16-Gene

Paper: PMC10410713
